Paper: PMC9136171
Source: Rummagene, which extracts columns of genes from supplementary tables. Genes are given as human symbols even where the study used another organism, and not in the table's order.

Column: fgene-13-881875.nxml--Gene_name
Caption: mRNAs (Figure 2B), and the mRNAs were listed in order of ascending p value (**Table 1**)  Top 40 differently expressed mRNAs in gefitinib-resistant cell compared with parental cellsADGRL2SEC61GKRT16P1FSTL5FGFBP1LIMCH1CNTNAP3SCUBE1RNF144AZNF697PPARGPRMT6DDX52PIK3CDCOL17A1MUC5BTNFRSF19TMC5TRIM55WDYHV1HSD3BP5B4GALNT3AKR1B1KRT16P3PTK2BDFNA5RPL7DOCK4KCNK1KLK6NCKAP5IGFN1NBPF8OGDHLEID2TSPAN8CRABP2COL4A1EEF1A1P11CNOT6L
Genes (36): ADGRL2, AKR1B1, B4GALNT3, CNOT6L, CNTNAP3, COL17A1, COL4A1, CRABP2, DDX52, DOCK4, EID2, FGFBP1, FSTL5, GSDME, IGFN1, KCNK1, KLK6, LIMCH1, MUC5B, NBPF8, NCKAP5, NTAQ1, OGDHL, PIK3CD, PPARG, PRMT6, PTK2B, RNF144A, RPL7, SCUBE1, SEC61G, TMC5, TNFRSF19, TRIM55, TSPAN8, ZNF697
